Paper: PMC5569081
Gene lists read by software from the paper's tables and supplementary files (Rummagene). Names were converted to human gene symbols, whatever the organism studied; row order is not kept.

Column: 41467_2017_561_MOESM2_ESM.xlsx-Supplementary_Data-Unnamed_6
Caption: hESCs toward two independent pancreatic populations: PPs and PH cells using two distinct differentiation protocols**1**  Supplementary Data 1
Genes (1013): A4GALT ABCA1 ABCA2 ABCA7 ABHD14A ACE ACHE ACP2 ACP3 ACTB ACTBL2 ACTG1 ACVR2B ADAM10 ADAM17 ADAM28 ADAM9 ADAMTS12 ADAMTS15 ADAMTS16 ADAMTS19 ADAMTS2 ADAMTS4 ADAMTS7 ADAMTS9 ADAMTSL4 ADGRA2 ADGRA3 ADGRD1 ADGRF1 ADGRG1 ADGRG2 ADGRG6 ADGRL1 ADGRL2 ADGRL3 ADGRV1 AEBP1 AFP AGA AGRN AHSG ALCAM ALG12 ALPL AMIGO1 AMIGO3 ANGPT2 ANGPTL2 ANO6 ANOS1 ANPEP ANTXR1 APLP2 APMAP APOB APP ARSB ARSD ARSK ARSL ASAH1 ASGR1 ASGR2 ASIC4 ASPH ASTN2 ATAD1 ATF6 ATF6B ATG9A ATP1B1 ATP1B2 ATP1B3 ATP6AP1 ATP6V0A1 ATP6V0A2 ATP6V0E1 ATRAID ATRN B3GALNT1 B3GALNT2 B3GALT1 B3GALT5 B3GALT6 B3GAT1 B3GLCT B3GNT2 B3GNT7 B4GALNT3 B4GALNT4 B4GALT3 B4GALT5 B4GALT6 BACE1 BCAM BCHE BGN BMP1 BMP7 BMPR2 BPNT2 BSG BST1 BST2 BTBD17 BTD BTN2A1 C1QTNF2 C1RL C2orf15 C7 CA11 CACHD1 CACNA2D1 CACNA2D2 CADM1 CADM2 CADM3 CADM4 CALCR CALCRL CALU CANT1 CASD1 CD109 CD151 CD177 CD200 CD276 CD36 CD40 CD44 CD46 CD47 CD55 CD58 CD63 CD68 CD74 CD82 CDC42EP3 CDC50A CDC50B CDCP1 CDH10 CDH11 CDH12 CDH13 CDH17 CDH2 CDH3 CDH6 CDHR1 CDHR3 CEACAM1 CELSR1 CELSR2 CELSR3 CEMIP CEMIP2 CER1 CERCAM CERS2 CERS4 CERS5 CERS6 CHGA CHL1 CHPF CHPF2 CHRNA5 CHST10 CHST11 CHST12 CHST13 CHST14 CHST2 CHST3 CHST6 CHST7 CHST9 CLCN2 CLDND1 CLIC1 CLMP CLN5 CLPTM1 CLPTM1L CLU CNMD CNN3 CNNM2 CNNM3 CNNM4 CNPY3 CNTN1 CNTN3 CNTN4 CNTNAP1 COL11A1 COL12A1 COL14A1 COL16A1 COL1A1 COL1A2 COL21A1 COL2A1 COL5A1 COL5A2 COL6A1 COL6A2 COL6A3 COL7A1 COLEC12 COLGALT1 COLGALT2 CPAMD8 CPD CPE CPM CPQ CPVL CPXM1 CRB2 CREB3 CREB3L1 CREB3L2 CREG1 CRLF1 CRTAP CSMD3 CSPG4 CSPG5 CTBS CTNND2 CTSA CTSB CTSC CTSD CTSF CTSH CTSL CTSV CTSZ CUBN CXADR DAG1 DCBLD1 DCC DCHS1 DCHS2 DGCR2 DISP1 DKK3 DNAJB11 DNASE2 DNER DPEP1 DPEP3 DPP10 DPP4 DPP6 DPP7 DPY19L3 DPY19L4 DSC2 DSCAML1 DSE DSG2 ECE1 ECEL1 ECM2 EDEM3 EFCAB14 EFNA1 EFNA2 EFNA3 EFNA4 EFNA5 EFNB1 EFNB2 EFNB3 EGFR EIF2AK3 ELAPOR1 ELAPOR2 ELFN1 ELOVL4 ELOVL6 EMB EMC1 EMC10 EMILIN1 EMILIN2 EMP3 ENPEP ENPP1 ENPP2 ENPP4 ENPP5 ENTPD2 ENTPD3 ENTPD4 ENTPD5 ENTPD7 EOGT EPCAM EPHA1 EPHB2 EPHB3 EPHB4 EPPK1 ERAP1 ERBB2 ERBB3 ERGIC2 ERMP1 ERO1A ERO1B ERV3-1 ERVMER34-1 EVC2 EXT1 EXT2 EXTL3 F11R F2 F2R F3 F5 FAM151A FAM171A1 FAM171A2 FAM174A FAM174B FAM20A FAM20C FAM234A FAM234B FAS FAT1 FAT3 FAT4 FBLN1 FBLN2 FBLN7 FBN1 FBN3 FCGRT FGB FGFR1 FGFR2 FGFR3 FGFR4 FGFRL1 FGG FGL2 FICD FKBP10 FKBP14 FKBP7 FKBP9 FKRP FLRT2 FLRT3 FLT1 FMOD FN1 FOLR1 FOXRED2 FRAS1 FREM1 FREM2 FSTL1 FUCA1 GAA GABRA2 GABRA3 GABRA5 GABRB3 GAL3ST1 GAL3ST3 GALC GALNS GALNT1 GALNT10 GALNT17 GALNT18 GALNT3 GALNT5 GALNT9 GALNTL6 GAS6 GBA1 GC GCNT1 GCNT2 GDE1 GDF15 GDF3 GDPD2 GDPD4 GDPD5 GFRA2 GGCX GGH GGT1 GGT7 GINM1 GKAP1 GLA GLB1 GLB1L GLCE GLG1 GLMP GLRB GLT8D1 GLTPD2 GNPTAB GNPTG GNS GOLIM4 GOLM1 GOLM2 GP2 GPBAR1 GPC3 GPLD1 GPR107 GPR161 GPR37 GPRC5C GRM3 GRN GUSB GXYLT1 H6PD HEG1 HEPACAM2 HEPH HEXB HGSNAT HLA-A HLA-B HLA-C HLA-DRA HLA-DRB5 HMGCR HNRNPH1 HPSE HPX HRC HS2ST1 HS6ST1 HS6ST2 HSP90B1 HSPA13 HSPG2 HYAL2 HYOU1 ICAM1 ICAM3 IDS IDUA IFNAR2 IGDCC3 IGDCC4 IGF1R IGF2R IGFBP3 IGLON5 IGSF1 IGSF3 IGSF8 IGSF9 IHH IKBIP IL10RB IL17RA IL17RD IL1RAP IL27RA IL4R IL6ST INHBE INSR ITFG1 ITGA1 ITGA2 ITGA3 ITGA5 ITGA6 ITGA7 ITGA9 ITGAV ITGB1 ITGB2 ITGB4 ITGB5 ITGB6 ITGB8 ITPR1 ITPRIP JAG1 JAM2 JAM3 KDM3B KDR KEL KIAA0319L KIAA1549 KIRREL1 KIT KLB KLK12 L1CAM LAMA1 LAMA2 LAMA3 LAMA5 LAMB1 LAMB2 LAMC1 LAMC2 LAMC3 LAMP1 LAMP2 LARGE1 LDLR LEMD2 LEMD3 LEPR LFNG LGALS3BP LGI2 LGMN LGR4 LIFR LINGO1 LINGO2 LIPA LIPG LMAN2 LMAN2L LMBRD1 LMF2 LNPEP LOXL2 LRFN3 LRIG1 LRIG2 LRIG3 LRP1 LRP11 LRP12 LRP2 LRP4 LRP5 LRP6 LRP8 LRPAP1 LRRC4 LRRC8A LRRC8B LRRN1 LRRN4 LSAMP LTBP1 LUM LY75 M6PR MAGT1 MAN2A1 MAN2A2 MAN2B1 MAN2B2 MANBA MARCKSL1 MBTPS1 MCAM MCOLN1 MDGA1 MEGF10 MEGF8 MEP1A MERTK MFAP4 MFGE8 MFSD6L MGAM MGAT2 MGAT4B MGAT5 MIA3 MINPP1 MME MMP13 MMRN1 MPZ MPZL1 MPZL2 MRC2 MRGPRF MSR1 MST1R MXRA5 MXRA8 MYORG MYRF NAAA NAALAD2 NAGA NAGLU NAXD NCAM1 NCAN NCEH1 NCLN NCSTN NDST1 NDST2 NECTIN1 NECTIN2 NECTIN3 NEGR1 NEK5 NEMP1 NEO1 NEU1 NFASC NHLRC3 NID2 NLGN4X NLGN4Y NOG NOP56 NPC1 NPC1L1 NPC2 NPTN NPTX1 NPTX2 NPTXR NPY1R NRCAM NRP1 NRROS NRXN1 NSD3 NT5E NTRK2 NUDCD2 NUP210 OGFOD3 OLFM1 OLFM2 OLFM3 OLFML2A OLFML3 OPCML OSTM1 P2RX4 P3H1 P3H2 P3H4 P4HA1 P4HTM PACC1 PAM PBXIP1 PCDH1 PCDH17 PCDH20 PCDH7 PCDH8 PCDH9 PCDHA10 PCDHA12 PCDHA2 PCDHA4 PCDHA6 PCDHB13 PCDHB5 PCDHGB4 PCDHGB5 PCDHGB6 PCDHGB7 PCDHGC3 PCSK2 PCSK7 PCYOX1 PDGFC PDGFRA PDGFRL PGAP1 PGAP3 PGAP6 PIEZO1 PIGG PIGN PIGT PKD2 PKDCC PLA2G15 PLAU PLBD1 PLBD2 PLD3 PLD4 PLOD1 PLOD2 PLOD3 PLPP1 PLPP2 PLPP3 PLTP PLXDC2 PLXNA1 PLXNA2 PLXNA3 PLXNB1 PLXNB2 PLXNC1 PLXND1 PNPLA6 PODXL POFUT1 POFUT2 POFUT4 POGLUT1 POGLUT2 POGLUT3 POMGNT2 POMT1 POMT2 PON1 PON2 PPIA PPIB PPT1 PPT2 PRCP PRKCSH PRNP PROCR PROM1 PRSS23 PRSS35 PRTG PSAP PTCHD1 PTGFRN PTK7 PTPRA PTPRD PTPRF PTPRJ PTPRK PTPRM PTPRN PTPRN2 PTPRS PTPRU PTPRZ1 PTTG1IP PVR PXDN PXYLP1 QPCT QSOX1 QSOX2 RCN1 RCN3 RDH11 RELN RET RNASET2 RNF13 RNF130 RNF149 ROBO1 ROBO2 ROR1 ROR2 RPL4 RPN1 RPS24 RTN4R SCAP SCARA3 SCARB2 SCN3B SCN4B SCNN1A SCPEP1 SCUBE3 SDK1 SDK2 SEL1L SEL1L3 SELENON SEMA3A SEMA3C SEMA3F SEMA4B SEMA4C SEMA4D SEMA4F SEMA4G SEMA5B SEMA6A SEMA6B SEMA7A SERPINA1 SERPINA3 SERPINA4 SERPINA5 SERPINE2 SERPINF1 SERPING1 SERPINI1 SEZ6 SEZ6L SEZ6L2 SGCD SGCE SGSH SI SIAE SIL1 SLC11A2 SLC12A9 SLC15A4 SLC1A3 SLC22A5 SLC26A3 SLC29A1 SLC2A1 SLC2A13 SLC2A4 SLC36A4 SLC39A10 SLC39A14 SLC39A6 SLC3A2 SLC43A3 SLC44A1 SLC44A2 SLC45A4 SLC46A1 SLC4A7 SLC5A3 SLC7A1 SLC7A2 SLC8B1 SLC9A7 SLC9D1 SLCO4C1 SLIT1 SLIT2 SLIT3 SLITRK2 SLITRK4 SMO SMOC1 SMPDL3A SMPDL3B SORCS1 SORCS2 SORL1 SORT1 SOX2 SPARC SPINT2 SPON1 SPPL2A SPPL2B SPRING1 SRC SSR1 SSR2 ST14 ST3GAL4 ST3GAL6 ST6GAL1 ST6GALNAC1 ST6GALNAC2 ST6GALNAC3 ST8SIA2 ST8SIA3 ST8SIA4 ST8SIA6 STAU2 STIM1 STIMATE STS STT3A STT3B SUCO SULF1 SULF2 SUMF1 SUN2 SUSD1 SV2A SV2B SYPL1 SYT1 TACSTD2 TCOF1 TCTN1 TCTN2 TCTN3 TEK TENM2 TENM3 TENM4 TF TFPI TFPI2 TFRC TGFB1 TGFB2 THBD THBS1 THBS2 THBS3 THY1 TIMP1 TLL2 TLR2 TM2D1 TM2D3 TM4SF4 TM9SF1 TM9SF3 TMED4 TMED9 TMEM106B TMEM114 TMEM131 TMEM131L TMEM132A TMEM158 TMEM178A TMEM179B TMEM181 TMEM231 TMEM245 TMEM248 TMEM259 TMEM67 TMEM87A TMEM87B TMEM9 TMPO TMPRSS2 TMPRSS6 TMTC3 TMTC4 TMUB1 TMX3 TNC TNFRSF11A TNFRSF11B TNFRSF21 TNFRSF8 TOR1AIP2 TOR1B TOR3A TOR4A TPBG TPP1 TPST2 TRABD2A TRIL TSPAN1 TSPAN15 TSPAN3 TSPAN33 TSPAN6 TSPAN9 TTC17 TTYH3 TUSC3 TWSG1 TXNDC11 TXNDC15 TXNDC16 TYRO3 UBAP2L UGGT1 UGGT2 UGT3A1 UGT3A2 UGT8 ULBP3 UNC5D UST VASN VCAN VSIG1 VSIG10 VSIR VTN VWA1 VWA2 WFS1 YIPF3 YTHDF3 ZNF117

Column: 41467_2017_561_MOESM10_ESM.xlsx-Supplementary_Data-Unnamed_4
Caption: selected proteins from clusters 2 and 5 (Fig. 1d and Supplementary Data 6 and **9**)  Supplementary Data 9
Genes (220): ABCA1 ACE ACTB ADAMTS12 ADAMTS16 ADAMTS7 ADAMTS9 ADGRA3 ADGRD1 ADGRG6 ADGRV1 AEBP1 AFP AMIGO1 ANGPT2 ANGPTL2 APOB ARSD ARSL ASGR1 ASTN2 ATRN B3GALNT1 B3GALNT2 B3GALT6 B4GALNT3 B4GALT3 BACE1 BCHE BMPR2 CACNA2D1 CADM2 CADM4 CDC50B CDH10 CDH17 CDH6 CDHR3 CELSR2 CHGA CHST9 CLN5 CLU CNNM3 CNTN3 CNTN4 COL2A1 CPAMD8 CPM CPXM1 CTNND2 CTSB CUBN DCC DCHS1 DKK3 DPEP1 DPP10 DPP4 DSG2 EFCAB14 EFNB2 EGFR ELAPOR1 ELAPOR2 EMILIN2 ENPP4 ENTPD5 EPHB3 F2 FAM151A FAM20C FAT1 FBLN1 FBLN7 FBN1 FCGRT FGB FGG FLRT3 FREM1 FREM2 FUCA1 GAA GALNS GALNT10 GALNT5 GAS6 GDPD4 GDPD5 GLB1 GLCE GLG1 GNS GP2 GPRC5C HGSNAT HPX HSPG2 IDS IDUA IGFBP3 IGSF3 IHH IL10RB IL17RA IL1RAP INSR ITGA3 ITGB1 ITGB4 ITGB8 ITPR1 KEL LAMA1 LAMA5 LAMB1 LAMB2 LEPR LFNG LGI2 LIPG LNPEP LRIG3 LRP11 LRP2 LRRC4 LRRN1 LRRN4 LY75 MAN2B1 MAN2B2 MFSD6L MGAM MXRA5 MYORG MYRF NCAM1 NDST1 NEU1 NHLRC3 NID2 NOG NPC1L1 NPY1R NRCAM NRP1 NT5E NUDCD2 OGFOD3 PCDH17 PCDH7 PCDH9 PCDHA10 PCDHA2 PCDHB5 PCDHGB6 PDGFRA PIGG PKDCC PLXNA3 PLXNC1 POFUT1 POFUT2 PPT2 PRCP PRKCSH PRSS23 PRTG PTGFRN PTPRM PTPRN2 RELN ROBO1 ROBO2 RPL4 SCN3B SCUBE3 SDK1 SEMA3C SEMA4B SEMA4G SEMA6B SERPINA1 SERPINA3 SERPINA5 SEZ6L SI SIAE SLC39A6 SLC43A3 SLIT3 SLITRK2 SMOC1 SMPDL3A ST14 STS SUSD1 SV2B TACSTD2 TCTN1 TCTN2 TENM4 TF TGFB2 THBS1 TM2D3 TMEM132A TMEM178A TMEM179B TMEM259 TMTC4 TSPAN15 TTYH3 TXNDC11 UGT3A1 VSIG1 VTN WFS1 YTHDF3

Column: 41467_2017_561_MOESM6_ESM.xlsx-Supplementary_Data-Unnamed_4
Caption: of the nine samples revealed a higher correlation coefficient between PP and PH cells (0.**5**)  Supplementary Data 5
Genes (127): A4GALT ACHE ADAMTS2 ADAMTS4 ADGRL2 ALPL ANOS1 ATP1B2 B3GALT5 B3GNT2 BST1 BST2 C1QTNF2 CA11 CACHD1 CD109 CD40 CDHR1 CHRNA5 CHST2 CHST3 CHST6 CHST7 CLMP CNMD CNTN1 CNTNAP1 COL16A1 COL5A1 COL6A3 COLEC12 CSPG4 CSPG5 CTSF DAG1 DPEP3 ECEL1 EFCAB14 EMILIN1 ENTPD2 ERVMER34-1 FAM20A FAM234B FAS FBLN2 FLT1 GABRA3 GABRA5 GALNT18 GALNT9 GCNT2 GGH GNPTAB GOLM2 HLA-DRA HLA-DRB5 HMGCR HRC ICAM3 IL17RD INSR ITGA7 ITGB2 ITGB5 KDR LAMA2 LAMA5 LAMC2 LAMC3 LINGO1 LRIG2 LRP1 LRP8 LTBP1 LUM MME MMP13 MRC2 MRGPRF MSR1 MST1R NCAN NEO1 NPTX1 NPTX2 NRROS NRXN1 P4HTM PCDH1 PCDH8 PCDHGB5 PLXDC2 PLXND1 PON1 PRCP PTCHD1 PTPRJ PTPRZ1 RET SCAP SCN4B SCNN1A SCPEP1 SELENON SEMA3F SEMA5B SEMA6A SEZ6 SLC39A14 SLC4A7 SORL1 SOX2 ST8SIA6 SULF1 SYT1 TEK TGFB1 TMEM131L TMEM158 TNC TNFRSF11A TPST2 TWSG1 UNC5D UST VCAN VSIG10

Column: 41467_2017_561_MOESM9_ESM.xlsx-Supplementary_Data-Unnamed_4
Caption: Supplementary Data 8
Genes (75): ADAM17 ADAMTS15 AMIGO3 ANO6 ATP6AP1 B3GAT1 B4GALT3 CER1 CLPTM1 CLPTM1L COL7A1 COLEC12 CRLF1 DCBLD1 DGCR2 ELOVL6 ENPP4 EPHA1 EXT2 FAM20A FAM234A FAT1 FGFR1 FGFR2 FRAS1 GALNT1 GALNT17 GLG1 GNPTAB ITGA1 ITGA2 ITGB1 KIAA0319L KIT L1CAM LAMC1 LGR4 LNPEP LOXL2 LRIG1 LRIG2 LRP1 MCAM MPZ MXRA8 MYORG NDST2 NOP56 NPTXR OPCML PACC1 PCDHA6 PIGT PTPRJ PTPRU QSOX1 QSOX2 RPS24 RTN4R SEMA3F SEMA4C SLC36A4 SLC39A10 SLCO4C1 SORL1 ST6GALNAC3 STIMATE THY1 TLL2 TMEM248 TNC TOR3A TSPAN33 VCAN VSIG10

Column: 41467_2017_561_MOESM8_ESM.xlsx-Supplementary_Data-Unnamed_4
Caption: Supplementary Data 7
Genes (88): ABCA1 ABHD14A ACE ACTG1 ADAMTSL4 ADGRD1 ADGRF1 ADGRG2 ASGR2 ASIC4 ATF6 ATRAID B3GLCT BTBD17 C7 CACNA2D1 CADM2 CD36 CD68 CD82 CDH12 CDH17 CELSR2 CHL1 CNNM2 CNTN4 COL11A1 COL21A1 CTBS DCBLD1 DPEP1 DPP10 DPP6 ECM2 ELAPOR1 ENPP2 FAT1 FAT3 FBN3 FKRP GALNT10 GFRA2 GGCX GINM1 GLB1 GLTPD2 GNS GPBAR1 HEPACAM2 IL6ST ITGB6 KLB KLK12 LAMA3 LAMA5 LINGO2 LRRN4 MEP1A MERTK MGAM MMRN1 NEGR1 NFASC OLFM3 P2RX4 PCDHB13 PCSK2 PIEZO1 PRSS35 PSAP SCARB2 SERPINA1 SGCD SI SLC4A7 SLC8B1 SLIT1 ST6GALNAC1 ST6GALNAC2 ST8SIA4 SULF2 TCTN3 TENM2 THBD TMEM131L TMPRSS6 TSPAN1 VSIR

Column: 41467_2017_561_MOESM12_ESM.xlsx-Supplementary_Data-Unnamed_1
Caption: mass-spectrometry analysis and the use of hESC-directed differentiation to model human development (Supplementary Data **11**)  Supplementary Data 11
Genes (485): ABCC6 ACSM3 ACVR2B ADAMTS13 ADAMTS16 ADAMTS7 ADCY6 AFP AGPAT4 AGRN AKAP7 ALS2 AMBP AMER1 AMH AMHR2 AMOT APLP1 ARHGAP22 ARHGEF16 ARHGEF19 ARID3A ARID3B ARL10 ARSI ARSL ARVCF ASCL1 ASXL3 ATAT1 ATP7B B3GALT1 B3GALT5 B4GALNT4 BAHCC1 BASP1 BCORL1 BDNF BEX1 BMF BMP1 BNC1 BRSK2 C14orf132 C1QL1 C1QTNF6 C1orf116 C1orf159 C1orf210 C5 CABP7 CACNA1H CACNB3 CACNG4 CADM1 CADM4 CAPN6 CBARP CBX2 CBX8 CCKBR CCNF CDC25C CDCA4 CDCA5 CDH10 CDH18 CDH24 CDH6 CDH7 CDK10 CDK6 CDX2 CELF3 CENPF CFAP91 CHD7 CHDH CHRFAM7A CHRNA7 CHTF18 CLDN19 CLDN20 CLDN6 CNNM1 CNTN6 COL11A1 COL18A1 COL22A1 COL26A1 COL27A1 COL2A1 COL4A5 COL9A3 CPA1 CPA2 CPAMD8 CPSF1 CPXM1 CRB2 CRB3 CTNND2 CTXN1 CUL7 CUX2 CXXC4 CYP27C1 DACT2 DAPK1 DBN1 DCDC2 DCHS1 DCX DDX11 DIPK1B DKK2 DKKL1 DLK1 DLL1 DLL3 DNAH10 DNAJC22 DNASE1 DNMT3A DPEP1 DPYSL5 DRAXIN DZIP1L E2F7 EFNA2 EFNA3 EFNA4 EFNB3 EFR3B ELFN1 ELOB ENC1 ENTPD8 EPCIP EPHA6 EPHA7 EPHB2 EPHB3 EPPK1 ERBB2 ESPL1 EXD3 EXOC3L1 FAM171A2 FAT4 FBN2 FBN3 FBXW9 FGF9 FGFR3 FGFR4 FGFRL1 FIGNL2 FKBP10 FLRT2 FLRT3 FOXA2 FOXA3 FOXP4 FRAS1 FREM2 FSCN1 FSCN2 FZD2 GAL3ST1 GALR1 GALR2 GATA5 GCNT1 GFRA3 GJB1 GLI2 GLIS3 GPC2 GPC6 GPR161 GPR173 GPR20 GPRIN1 GPSM1 GRB7 GRHL2 GRIP1 GTSE1 H2AX H2BC9 HIC2 HMGA2 HNF1A HNF1B HNF4A HOXB3 HOXB5 HOXC5 HSFX1 HUNK IGDCC3 IGDCC4 IGF2 IGF2BP1 IGF2BP2 IGFALS IGLON5 IGSF3 IGSF9 INCENP INS-IGF2 IQGAP3 ISX ISYNA1 ITIH2 KCNA6 KCNG1 KCNH7 KCNH8 KCNIP1 KCNJ16 KCNN1 KCTD15 KCTD16 KIAA1549L KIF12 KIF18B KIF20A KIF22 KIF26B KIF27 KIF4A KIF4B KIFC1 KIRREL2 KLC3 KMT5C KRT18 KRT8 KRTAP5-2 L3MBTL1 LAMA1 LEFTY1 LIN28B LLGL1 LLGL2 LMNB1 LMNB2 LOXL1 LOXL3 LPAR2 LRATD2 LRBA LRFN1 LRP2 LRRC4B LRRN1 LRRN2 LRRN3 LRRN4 LRRTM1 LYPD6 LYPD6B MACROH2A2 MAGEL2 MARVELD3 MCM2 MDFI MDK MEGF6 MEIS1 MEIS3 MEST METRN MEX3A MEX3B MFAP2 MGAT3 MIA2 MKI67 MLLT11 MMP11 MNX1 MST1 MXD3 MYO3A MYRF N4BP2 NASP NBPF1 NBPF12 NECTIN2 NEUROD1 NEUROG3 NINL NIPSNAP1 NKX3-2 NKX6-1 NLGN3 NLRP2 NPC1L1 NPW NREP NRG3 NSD2 NT5DC2 NXPH2 NYNRIN OLFM2 ONECUT1 ONECUT2 P3H1 P3H4 PABPC1L PAFAH1B3 PAK3 PAK5 PCBP4 PCYT1B PDX1 PFAS PFKFB4 PHF21B PIMREG PITX2 PLAG1 PLCXD1 PLEKHG4B PLXNA3 PNMA3 POGLUT2 POLD1 POLE POMC POU6F2 PRC1 PRDM16 PRG2 PRKCG PROM1 PRRT3 PRSS35 PSRC1 PTF1A PTK7 PTPRG PTPRH PTTG2 PYCR1 QPRT RAB3B RAI1 RASSF10 RASSF7 RBP1 RCOR2 RFX3 RGS12 RNASEH2A RNF207 RNF43 ROR1 RTN4R SALL2 SALL4 SAMD11 SAPCD2 SBK1 SCN9A SCTR SCUBE3 SDK2 SELENOV SEMA4G SERPINA4 SEZ6L SFRP5 SHANK2 SHC2 SHF SIM1 SIPA1L3 SKP2 SLC22A8 SLC26A1 SLC29A4 SLC34A3 SLC39A5 SLC4A4 SLITRK5 SMN1 SMO SNIP1 SOCS6 SOX12 SOX6 SPATA13 SPHK1 SPINK1 SPRR2F SPTAN1 SSC4D ST6GAL2 ST8SIA2 STRA6 SYT6 TAS2R5 TCF3 TENM3 TENM4 TET1 TET3 TGFB2 THBS3 TIA1 TICRR TIMELESS TK1 TLE6 TM4SF4 TMEM132A TMEM200C TMEM88 TNFRSF19 TNRC18 TONSL TOP1 TRAIP TRIM45 TRIM46 TRIM71 TRIOBP TRO TROAP TRPC4 TSPAN10 TTLL2 TTYH1 TTYH3 TUBB3 TUBB4B UBE2C UGT2B7 VASH1 VCAN VEPH1 VIL1 VPS37D VWA5B1 WFIKKN1 WNK2 WNT7B WNT8B WWOX XKR5 ZBTB12 ZBTB39 ZC4H2 ZDHHC11 ZFHX2 ZFHX4 ZKSCAN1 ZKSCAN7 ZMYM3 ZNF154 ZNF229 ZNF254 ZNF286A ZNF300 ZNF331 ZNF497 ZNF579 ZNF594 ZNF608 ZNF618 ZNF670 ZNF697 ZNF703 ZNF738 ZNF771 ZNF837 ZSCAN20 ZSCAN23 ZSWIM5

Column: 41467_2017_561_MOESM11_ESM.xlsx-Supplementary_Data-Unnamed_4
Caption: in Fig. 1d. The proteins assigned to each cluster are listed in Supplementary Data 5–**10**  Supplementary Data 10
Genes (62): ACP3 ADGRG1 ADGRL1 ADGRV1 AMIGO3 B3GNT7 CD177 CD36 CD44 CDH13 CEACAM1 CERS5 CHST11 CHST12 CHST6 COL14A1 COL6A1 COL6A2 CRB2 CREB3L1 DAG1 DNER EFCAB14 ELFN1 ENPEP EPCAM ERBB2 FAM20C FAT3 GCNT2 GDPD2 GKAP1 HPSE ITGA9 JAM2 LAMA5 LGR4 LRRN1 NAALAD2 NAXD NECTIN2 OLFM1 OSTM1 PLAU PLXNC1 PROM1 PTPRD PTPRN PXYLP1 QPCT QSOX2 RNASET2 RNF13 SCARA3 SEMA3A SEZ6 SLC9D1 SPARC SUSD1 TYRO3 UGT3A2 UST

Column: 41467_2017_561_MOESM7_ESM.xlsx-Extended_Data_Table_6-Unnamed_4
Caption: Peptides for the epithelial and hESC marker EPCAM18, were detected in clusters 2 and **6**  Supplementary Data 6
Genes (83): ADAMTS12 ADAMTS19 ADAMTS9 ADGRV1 ALG12 ANTXR1 APP BST1 CADM4 CDC42EP3 CEMIP2 CLIC1 CSMD3 CTSH DPP4 ELAPOR2 ENPP4 EPCAM EPPK1 ERV3-1 F5 FAM234B FAT1 FGFR3 FRAS1 GLRB GP2 GPLD1 GPR161 GRM3 GXYLT1 HEG1 HLA-B HNRNPH1 HS6ST2 HSPG2 IGSF3 ITGA2 ITGA5 ITGB1 L1CAM LEMD3 LRFN3 LRP2 LRP6 MARCKSL1 MEGF8 NDST1 NLGN4Y NRCAM NTRK2 PCDH17 PCDH20 PLXNA2 POMGNT2 PRTG PTPRJ PTPRU PXDN RELN SDK2 SEL1L3 SERPINA4 SI SLC22A5 SLC36A4 SLIT2 SORCS1 SORT1 SPPL2B ST6GALNAC3 TCOF1 TCTN3 TENM4 TM4SF4 TMEM131L TMEM158 TMEM67 TNC TRIL UBAP2L VCAN VWA2
